Paper: PMC13633074
Gene lists read by software from the paper's tables and supplementary files (Rummagene). Names were converted to human gene symbols, whatever the organism studied; row order is not kept.

Column: v1.xml-Appendix_1_table_2-SubID
Genes (6): C6, C2, C4A, C5, C7, C3
